Gene lists read by software from the paper's tables and supplementary files (Rummagene). Names were converted to human gene symbols, whatever the organism studied; row order is not kept.

Genes (25): APEX1, ERCC4, FANCB, GTF2H3, LIG4, MGMT, MSH2, OGG1, PARG, PARP2, PARP3, PMS1, PMS2, RAD50, RECQL, RPA1, SLX4, SMARCAL1, UBA1, USP11, XPA, XPC, XRCC4, XRCC5, XRCC6
Column: oncotarget-07-68662.nxml--Gene_name
Caption: only four were found – in the node-negative subgroup (Figure 1b and 1c, Table **3**)  Genes downregulated in the pCR group compared with non-pCR group in lymph node-positive and lymph node-negative patientsGeneUBA1USP11XRCC5OGG1

Genes (23): APEX1, BCCIP, ERCC4, ERCC5, FANCB, GTF2H3, LIG4, MAPKAPK2, MGMT, MRE11, PARP1, PARP3, PMS1, PMS2, RAD50, REV1, SLX4, SMARCAL1, SPIDR, UBA1, XPC, XRCC5, XRCC6
Column: oncotarget-07-68662.nxml--Lymph_node-positive

Genes (117): ABL1, ABRAXAS1, APEX1, ATAD5, ATM, ATR, B2M, BABAM2, BAP1, BARD1, BCCIP, BLM, BRCA1, BRCA2, BRCC3, BRIP1, CDK12, CDK7, CHEK1, CHEK2, ERCC1, ERCC2, ERCC3, ERCC4, ERCC5, ERCC6, ERCC8, FANCA, FANCB, FANCC, FANCD2, FANCE, FANCF, FANCG, FANCI, FANCL, FANCM, FEN1, FIGNL1, GADD45A, GAPDH, GTF2H3, H2AX, KAT5, LIG1, LIG3, LIG4, MAPKAPK2, MDC1, MGMT, MLH1, MMS22L, MND1, MRE11, MSH2, MSH6, MUTYH, NBN, NEIL1, OGG1, PALB2, PARG, PARP1, PARP2, PARP3, PMS1, PMS2, PNKP, POLB, POLD3, POLH, PPM1D, PSMC3IP, PTEN, RAD21, RAD23B, RAD50, RAD51, RAD51AP1, RAD51C, RAD52, RAD54B, RAD54L, RBBP8, RECQL, RECQL4, RECQL5, REV1, RNF168, RPA1, RPA2, RPLP0, SF3A1, SMARCAL1, SSRP1, STK11, SUMO1, TBP, TDG, TDP1, TOP3A, TOPBP1, TP53BP1, UBA1, UIMC1, UNG, USP1, USP11, WRN, XPA, XPC, XRCC1, XRCC2, XRCC3, XRCC4, XRCC5, XRCC6
Column: oncotarget-07-68662-s002.docx-0-Gene_symbol
Caption: PARP inhibition [43–46]. The list of genes analyzed in this study are shown in **Supplementary Table S1**

Paper: PMC5356581
